Paper: PMC9550451
Gene lists read by software from the paper's tables and supplementary files (Rummagene). Names were converted to human gene symbols, whatever the organism studied; row order is not kept.

Column: ECAM2022-2780647.nxml--Gene_name
Caption: STAT3, MAPK1, RELA, IL6, TNF, ESR1, and IL10 were identified as seven core targets (**Table 2**)  Seven core targetsSTAT3MAPK1RELAIL6TNFESR1IL10
Genes (7): IL6, TNF, RELA, MAPK1, IL10, STAT3, ESR1
